Paper: PMC7708129
Gene lists read by software from the paper's tables and supplementary files (Rummagene). Names were converted to human gene symbols, whatever the organism studied; row order is not kept.

Column: 12931_2020_1584_MOESM1_ESM.docx-1-Donor
Caption: HASM cells from at least 5 donors (Additional file **1**)  Additional file 1: Table S1. Characteristics of human lung donors in the study. Table S2. Concomitant medications and morbidities of lung donors in the study
Genes (6): ACKR2, DIO2, DIO3, MAB21L3, CENPX, UBA7
